Source: Rummagene, which extracts columns of genes from supplementary tables. Genes are given as human symbols even where the study used another organism, and not in the table's order.

Genes (5): IL17C, IL17D, IL17F, IL17A, IL17B
Column: v1.xml-Table_3-Subtypes_of_il-17

Paper: PMC13557259
